Paper: PMC6180434
Gene lists read by software from the paper's tables and supplementary files (Rummagene). Names were converted to human gene symbols, whatever the organism studied; row order is not kept.

Column: 13045_2018_670_MOESM5_ESM.docx-0-Gene_ID
Caption: expression data of 7 tumors from patients who relapsed were compared to those of 4**5**  Table S3. Genes differentially expressed between relapsed tumors and non-relapsed tumors. (DOCX 23 kb)
Genes (244): AADAC, ABCD2, ACACB, ACADL, ACHE, ACKR1, ACTL6B, ACVR1C, ADIPOQ, ADRA1A, AFG2A, AIFM2, AKAP12, AKR1C1, ALDH1L1, ALKAL2, ANGPT1, AOC3, AQP1, AQP7, ARHGEF15, ARR3, ATOH8, ATP13A5, ATP1A2, ATP6V1H, BANK1, BMP6, C14orf180, C6, C7, C8orf34, CALB2, CAPN3, CAV1, CAV2, CAVIN2, CCDC3, CCDC34, CCDC69, CCL14, CCL23, CD300LG, CD34, CD79B, CDCA2, CDH20, CDH5, CES1, CFAP144, CFAP20DC, CHGA, CHRDL1, CIDEA, CIDEC, CKS2, CLEC1A, CLIC5, CPA4, CR2, CRYAB, CX3CL1, DEFB1, DEPP1, DES, DGAT2, DGCR6, DGKA, DIPK2B, DMRT3, DNAI3, DNASE1L3, DTX1, EBF1, EBF3, ELMOD3, ESCO2, ETS2, FAM107A, FAM110D, FAM111B, FAM180B, FCER2, FCRL1, FFAR4, FHL1, FOXA3, FSD1L, G0S2, GABRE, GLYAT, GPAM, GPD1, GPIHBP1, GPR146, GPX3, GSN, GYS2, HAAO, HCAR2, HCRTR2, HEPACAM, HEPN1, HES5, HOXA10, HOXA3, HOXA5, HOXA7, HOXA9, HOXB8, HPD, HSD17B2, HSPA4L, HSPB7, HTR1D, INMT, ITGA7, ITIH5, IVL, KCNIP2, KIF18A, KIF19, KLB, KLF4, KLHL31, KLK14, LEP, LHCGR, LIPE, LPL, LVRN, MALL, MCAM, MEOX1, MLXIPL, MND1, MRAP, MS4A1, MUC19, MUC5AC, MUC5B, MUSTN1, MYBL1, MYO7B, NEK10, NGF, NIBAN3, NMUR1, NNAT, NOTCH2, NPAS2, NPAS3, NPR1, NRIP3, NRTN, OIP5, OLFM4, OXER1, P2RY4, PALMD, PBK, PCK1, PDE2A, PEAR1, PEMT, PENK, PGA3, PGA4, PGA5, PHKG1, PHYHIP, PKP1, PLAC9, PLCXD3, PLIN1, PLIN4, PLK4, PLXNA4, PPP1R1A, PRG4, PRODH, PTGDR, PYGM, RASGRP2, RASSF4, RBP4, RCAN1, RDH5, REG4, ROBO4, RRAD, S100A7, S100B, S1PR1, SAA1, SAA2, SAA2-SAA4, SAA4, SCARA5, SCN3A, SELE, SELP, SEMA3G, SFTPA1, SGCG, SH2D3C, SLC12A5, SLC14A2, SLC19A3, SLC25A18, SLC26A9, SLC29A4, SLC4A4, SLC6A12, SLC7A10, SOD3, SORBS1, SOWAHB, SOX17, SPIB, SPNS2, SPRR1B, SPRR3, STAT6, SYN2, SYNE3, SYT15, TACR1, THSD7A, TINAGL1, TMEM179, TMPRSS11E, TNFRSF13B, TNMD, TNS1, TRARG1, TRHDE, TRIM36, TRIM37, UGT2B17, UGT2B4, VPREB3, VWF, ZIC1

Column: 13045_2018_670_MOESM1_ESM.docx-0-Gene_name
Caption: Targeted next-generation sequencing (NGS) was applied to a custom-made panel of 9**1**  Table S1. Breast Curie gene panel for targeted NGS. (DOCX 21 kb)
Genes (91): AGTR2, AKT1, AKT2, AKT3, ALK, APAF1, APC, AR, ARID1A, BRAF, BRCA1, BRCA2, CASP8, CBFB, CDH1, CDK4, CDK6, CDKN1B, CDKN2A, CHD4, CREBBP, CTCF, CTNNB1, DDR2, EGFR, ERBB2, ERBB3, ERBB4, ESR1, FBXW7, FGFR1, FGFR2, FGFR3, FGFR4, FLT1, FOXA1, GATA3, H3C2, HRAS, IGF1R, INPP4B, KDR, KEAP1, KIT, KRAS, LAMA2, LAMA4, LDLRAP1, MAP2K1, MAP2K4, MAP3K1, MED1, MET, MTOR, MYB, MYH9, MYO3A, NCOR1, NF1, NFE2L2, NOTCH1, NOTCH2, NOTCH4, NRAS, PDGFRA, PGR, PIK3CA, PIK3R1, POLE, PPP2R1A, PTEN, PTPN11, RAB40A, RB1, RET, ROS1, RUNX1, SETD2, SF3B1, STAG2, STK11, STMN2, TBL1XR1, TBX3, THBS1, TP53, TP53BP1, TP73, TSC1, TSC2, VHL
